Paper: PMC9009039
Source: Rummagene, which extracts columns of genes from supplementary tables. Genes are given as human symbols even where the study used another organism, and not in the table's order.

Column: 12864_2022_8533_MOESM1_ESM.docx-1-Abbreviation
Caption: The flow of microarray data analysis is presented in Fig. **1**  Additional file 1: Figure 1. Venn diagrams showing the number of differentially expressedgenes in different treatment comparisons. Figure 2. Physiological measurements of the birds included in the study. Table 1. The number of up- and down-regulated genes when comparing expression between the groups. Table 2. Details on the 14 named genes showing a switching pattern. Table 3. Details on the six genes showing a switching pattern with chronically changed expression. Table 4. Details on the 45 named genes showing a chronically changed expression pattern
Genes (10): CMBL, DUSP14, F11, GYS2, HAO2, IRF9, ODC1, SMG6, TUBB2B, XKRX

Column: 12864_2022_8533_MOESM1_ESM.docx-3-Abbreviation
Genes (36): ABHD12B, ACAT2, ACCS, BRCA2, C4A, C4BPA, CA9, CD99L2, CDHR2, CFH, CHPT1, DDX5, FANCI, H3C10, HTATIP2, JARID2, KCNT2, KIF20A, LPL, MAOA, MYLIP, NFE2L2, NHEJ1, PAICS, PER3, PLAAT1, PYROXD2, RALGPS1, SDC1, SLC10A7, SLC40A1, SLCO1B3, SPATA4, TIPARP, UGT1A1, YME1L1
